Paper: PMC9784425
Source: Rummagene, which extracts columns of genes from supplementary tables. Genes are given as human symbols even where the study used another organism, and not in the table's order.

Column: viruses-14-02816.pdf-0-Isolate; viruses-14-02816.pdf-2-Unnamed_0
Genes (15): FAU, HTR1E, RPS15, RPS17, RPS18, RPS19, RPS20, RPS21, RPS23, RPS24, RPS25, RPS26, RPS27, RPS28, RPS29
